Paper: PMC11439014
Gene lists read by software from the paper's tables and supplementary files (Rummagene). Names were converted to human gene symbols, whatever the organism studied; row order is not kept.

Column: 42003_2024_6833_MOESM4_ESM.xlsx-TF_activity-gene
Genes (78): ARID5A ARNT2 ATF5 BCL11A BCL6B BHLHE41 BPTF CENPB CLOCK CXXC1 DLX1 DNMT1 DUXA E2F2 E2F3 E2F4 E2F5 EPAS1 ETV5 FEV FOXM1 FUBP1 GCM1 HESX1 HINFP HIVEP2 HMBOX1 HMGA1 HMGA2 HNF1A HNF4G HOXC13 IRF1 IRF5 IRF8 KDM2B MNT MYBL1 MYC MYPOP NFATC1 NFIC NHLH1 NPAS2 NR0B1 NR2E3 NR4A2 NR4A3 NR6A1 OSR2 PAX8 PRDM1 PROX1 REST RFX2 RFX3 RFX4 SIX2 SIX6 SOX13 SOX6 SPI1 SPZ1 STAT1 STAT2 STAT5B TBX15 TCF12 TET1 TFAP4 THAP12 TP53 TP73 YY1 YY2 ZNF281 ZNF652 ZNF683

Column: 42003_2024_6833_MOESM4_ESM.xlsx-SNP_overlapped_genes-gene
Genes (1170): A1CF AAMDC ABCC8 ABHD5 ABI1 ABITRAM ACADSB ACBD5 ACO1 ACTN4 ACTR2 ADAMTSL4 ADCYAP1 ADD1 ADGRA3 ADK AGAP3 AGBL3 AGGF1 AGO1 AIMP1 AK3 AK9 AKAP10 AKAP3 AKAP8L AKAP9 AKT2 ALDH18A1 ALPK3 AMACR AMD1 AMFR AMY2B ANAPC4 ANKFY1 ANKHD1-EIF4EBP3 ANKIB1 ANKRA2 ANKRD12 ANKRD13A ANKRD28 ANKRD37 ANKRD7 ANP32B ANXA2 ANXA6 AP3S2 AP4S1 APBB1 APBB2 APIP AQR ARHGAP18 ARHGAP35 ARHGEF33 ARHGEF7 ARID1A ARID5B ARL15 ARL6 ARL6IP6 ARMC1 ARNT ARPC1B ARPC2 ARPC5 ARSB ARSK ASCC2 ASTE1 ASXL2 ATF1 ATF3 ATF7 ATF7IP2 ATG16L1 ATG4C ATM ATOSA ATP1A1 ATP6V0A1 ATP6V0E1 ATXN3 AVIL AVL9 B3GALNT2 B3GLCT BAZ2A BCAR1 BCAS2 BCKDHA BCKDHB BCL2L11 BCR BDH2 BEND6 BET1 BHLHE40 BHLHE41 BIN3 BLMH BLTP3A BMAL1 BMP5 BMS1 BNIP2 BORCS5 BPTF BRAF BRWD1 C11orf65 C12orf60 C17orf67 C19orf47 C1GALT1 C1QTNF3 C1orf52 C2CD3 C3orf38 C6orf58 C6orf62 C6orf89 C8orf76 CABIN1 CACNA1D CACNA2D2 CACNB2 CACUL1 CADPS CALCOCO2 CAMK2B CAMKMT CAPZA2 CARMIL1 CARNMT1 CASD1 CATSPER3 CBR4 CBX3 CBX5 CCAR1 CCDC127 CCDC138 CCDC146 CCDC18 CCDC30 CCDC47 CCDC59 CCDC90B CCM2 CCNC CCNY CCT8 CD46 CD47 CD59 CD81 CDC5L CDH10 CDK19 CDK7 CDK8 CDKAL1 CDV3 CEBPZ CELF2 CENPP CEP192 CEP70 CEP85L CERKL CERT1 CFAP61 CHCHD6 CHCT1 CHD9 CHGA CHMP3 CHORDC1 CLASP1 CLCC1 CLCN3 CLCN6 CLTA CLTC CMTR1 CNTLN COA1 COA4 COBL COBLL1 COG6 COL27A1 COMMD10 COMMD6 COPA COPS5 COQ10B COX11 CPEB3 CPEB4 CRCP CREB5 CREBRF CREBZF CREM CRIPT CRY1 CSDE1 CSRNP1 CSRNP3 CSTF3 CTIF CTNNA2 CTNNA3 CTNNAL1 CUL1 CWC27 CWF19L1 CYB5B CYFIP1 CYP39A1 DAPK1 DBF4 DCAF1 DCAF13 DCAF16 DCAF5 DCDC2 DCP2 DCTN2 DCTN4 DCUN1D4 DDX10 DDX19B DDX42 DDX5 DENND1A DENND2A DEPDC4 DEPP1 DHDDS DHRS7 DHX35 DHX36 DHX40 DHX8 DIDO1 DIMT1 DISP1 DLC1 DLD DMXL2 DNAAF19 DNAJC11 DNAJC19 DNAJC24 DNAJC25 DNAJC27 DNAJC5 DNASE1 DNHD1 DNMT3A DOP1B DPH3 DPP8 DPY19L4 DROSHA DSP DSTYK DTD1 DTX3L DUSP11 DUT DYM DYNC1I1 DYNC1I2 DYNC2H1 EAF2 EBAG9 ECHDC1 EDARADD EEF1AKMT2 EEFSEC EFCAB5 EIF1B EIF2AK1 EIF2AK4 EIF2B3 EIF2S1 EIF3M EIF4ENIF1 EIF4H EIF5 ELOVL6 EMB EML1 EML4 EMSY ENTPD3 ENTPD7 EPB41L5 EPM2A ERCC1 ERGIC1 ERI3 ERLEC1 ERMARD ERO1B ERP29 ERP44 ESR1 ETAA1 ETFA ETS2 EXOC5 EXOSC6 EXOSC8 EXPH5 EXT2 EYS EZH1 FADS1 FAM114A2 FAM117B FAM13B FAM171B FAM20B FAM219A FAM227B FAM76A FAM76B FANCF FAR1 FARSB FASTKD1 FAT1 FBXO16 FBXO22 FBXO36 FBXW11 FCHO2 FEN1 FLCN FLVCR1 FLYWCH1 FMC1 FN3K FOS FOXK1 FOXM1 FOXN3 FRK FRS2 FRYL FSAF1 FTO FXYD2 G6PC2 GABARAPL1 GAD2 GADD45B GAL3ST3 GALK2 GALNT2 GANC GAPVD1 GART GBE1 GCC2 GCLM GFM1 GFPT1 GGNBP2 GHITM GIGYF1 GK5 GLB1 GLCCI1 GLG1 GLRA1 GLYCTK GMPS GNAI3 GNG4 GOLGA1 GOLGA3 GOLGA4 GOLGB1 GOLIM4 GOLPH3L GOLT1B GOSR2 GPAT3 GPATCH2L GPATCH8 GPC6 GPCPD1 GPR137B GPR180 GRIK2 GSKIP GSPT1 GSTZ1 GTPBP10 GUCY1A1 GUCY1B1 HABP4 HACD3 HACL1 HADHA HAT1 HAUS1 HBP1 HBS1L HDAC5 HEATR1 HECTD1 HELB HEXA HIBADH HIBCH HIGD2B HIKESHI HINT1 HIP1 HMGCR HMGCS1 HMGN3 HMGXB4 HNRNPH3 HNRNPK HNRNPUL1 HPN HPS5 HSD17B12 HSD17B4 HSDL2 HSF2BP HSPA12A HSPA13 HSPA4 HSPH1 HTT IAPP IBTK ICE1 ID1 IFIT5 IFRD1 IFT172 IFT54 IFT81 IGSF11 IL20RA IL23A IMMT ING1 INPP1 INTS12 INTS14 INTS4 INTS8 IP6K2 IPO7 IPO8 IQCK IQCN IRAK1BP1 ISCA1 ITPR3 JAK2 JAKMIP2 JHY KANSL2 KCNB2 KCNK16 KCNK17 KCNMB2 KCTD13 KDM5A KHDC4 KHDRBS1 KIAA0319 KIAA0408 KIAA1586 KIF13A KIF27 KIFAP3 KIN KLC1 KLHDC2 KLHL1 KLHL27 KMT2E KRCC1 L3HYPDH LACC1 LAMC1 LANCL1 LANCL2 LARP1B LARS2 LDLR LHFPL4 LIMCH1 LIMD1 LIMS1 LMO2 LNPEP LNPK LNX2 LONP2 LONRF1 LRBA LRPPRC LRRC42 LSAMP LSM8 LTAP1 LUC7L3 LYSMD2 LYSMD3 MAD1L1 MAGI3 MAP1A MAP1B MAP2 MAP2K5 MAP3K4 MAP3K5 MAP4 MAPK10 MAPKAP1 MAPKAPK2 MARK2 MARK3 MAST1 MAST2 MAU2 MBNL1 MBP MBTPS1 MCCC1 MCM9 MCRS1 MCU MDH2 MDM2 MED15 MED26 MED28 MEST METTL15 MFSD8 MGMT MGST2 MGST3 MIA2 MICU1 MIER3 MIPEP MISFA MKNK2 MKRN2 MLH1 MLLT6 MMS19 MOB1A MON2 MPP2 MRE11 MRNIP MRPL18 MRPL48 MRPL50 MRPS21 MRRF MRS2 MRTFA MRTFB MSRA MT2A MTDH MTERF2 MTF2 MTIF3 MTMR2 MTMR6 MTOR MTREX MXD1 MYCBP2 MYO1B MYOM1 MYT1L NAALADL2 NADK2 NAPA NAPG NAV2 NAXD NCEH1 NCKAP5 NCOA3 NCOA6 NDFIP1 NDUFA5 NDUFB1 NDUFS4 NEDD1 NEDD9 NEK9 NEMF NF2 NFASC NFIA NFKBIZ NHLRC3 NIBAN2 NIM1K NIPSNAP2 NKIRAS2 NLGN1 NME7 NMT1 NPLOC4 NR1D1 NR1D2 NREP NRG1 NT5DC1 NTHL1 NTN1 NUB1 NUCKS1 NUDC NUDT15 NUDT21 NUDT5 NUDT9 NUFIP2 NUP42 NUP54 NUP88 NUSAP1 NXPE3 OAT OCIAD2 OCLN ODF2L OGDH OLA1 OPRD1 OR10V1 ORC4 OS9 OSBPL11 OSBPL8 OSGIN2 OSTF1 OTUD7B OXSR1 P2RX4 PABPN1 PACRGL PAPSS1 PAPSS2 PARL PARP11 PARVA PARVB PAX6 PBX1 PCDH12 PCID2 PCLO PCM1 PCMTD2 PCNX1 PCP4 PCYT1A PDCD4 PDE3A PDGFRA PDHX PDXK PDZD2 PELI1 PELI2 PEX2 PEX7 PFDN1 PGS1 PHF20 PHLDB2 PIAS4 PICALM PIERCE2 PIGBOS1 PIGF PIGK PIGP PIK3C3 PIK3CB PIK3R3 PIKFYVE PISD PKD2 PKIB PKIG PKP2 PLA2G4C PLCL2 PLEKHH2 PLSCR1 PMPCB PMS1 PNRC1 POC5 POLB POLR3B PON2 PPCDC PPIP5K2 PPP1R12B PPP1R9A PPP2R1B PPP2R2A PPP4R4 PPP6C PPWD1 PRDM4 PRIM2 PRIMPOL PRKAA1 PRKAR1A PRKCE PRMT2 PRMT3 PROX1 PRPF6 PRUNE2 PSAP PSMA6 PSMB7 PSMD6 PSME3IP1 PSPC1 PTCH1 PTCHD4 PTER PTGES3 PTGR2 PTPN4 PTPRN PTRH2 PTS PUM1 PUM2 PUS7 PXK PYROXD1 R3HCC1L R3HDM1 RAB10 RAB11FIP4 RAB12 RAB2B RAB31 RAB7A RAD18 RAD23B RAD51B RAD9B RAF1 RANBP17 RAPGEF5 RAPH1 RASA1 RASGRP1 RASSF5 RBM11 RBM25 RBM5 RBM7 RBPJ RCBTB1 RCOR3 REEP3 RFC1 RFPL2 RHOA RIF1 RIGI RINT1 RMDN1 RMND1 RNF10 RNF103 RNF13 RNF130 RNF146 RNF214 RNF216 RNF6 RNLS ROBO1 ROCK1 ROR1 RPL13A RPL17-C18orf32 RPL24 RPL27A RPL5 RPRD2 RPS16 RPS2 RPS27L RPS3A RPTOR RRM1 RSRC1 RTCB RTN3 RTN4RL1 RUFY3 S100PBP SAMD15 SAR1A SART3 SAT2 SCAI SCAP SCAPER SCFD2 SCG2 SCG3 SCGN SCN11A SCN3A SCOC SDC2 SEC14L1 SEC22A SEC24C SEC61A2 SEC63 SEH1L SELENOF SELENOK SENP1 SENP2 SERINC3 SERP1 SESN1 SESN2 SEZ6L2 SF3B3 SFT2D2 SGIP1 SGK3 SGPP2 SH3BGRL2 SH3GL2 SH3YL1 SHOC2 SHPRH SHROOM3 SIDT1 SIK2 SIN3A SIRAL2 SKIL SLC1A4 SLC22A15 SLC25A17 SLC25A26 SLC26A11 SLC29A1 SLC30A6 SLC31A1 SLC35A5 SLC35D4 SLC35F5 SLC35G2 SLC38A6 SLC38A9 SLC39A10 SLC39A6 SLC43A2 SLC4A10 SLC4A1AP SLC71A2 SLC7A2 SLC7A6 SLC7A8 SLC8A1 SLC8A3 SLC9A9 SLC9C1 SLIRP SLK SLMAP SLX4IP SMAP2 SMARCA2 SMARCA5 SMARCB1 SMARCE1 SMG5 SMOC1 SMYD3 SMYD4 SNAP91 SNCA SNRNP48 SNRPA1 SNTG1 SNX14 SNX4 SNX9 SOAT1 SOS1 SP100 SPART SPATA13 SPC25 SPEN SPTLC1 SPTY2D1 SREK1 SRP19 SRP9 SRRD SRSF2 SRSF7 SSX2IP ST18 ST6GAL1 ST6GALNAC5 ST7L STAM2 STIM1 STK24 STK33 STRADA STRADB STRN SUB1 SUCO SUDS3 SUFU SUGP2 SUMO1 SUPT20H SUPV3L1 SUSD4 SYNE1 SYT11 SYT9 TACC2 TAFA1 TANC1 TANC2 TANGO2 TAPBP TARDBP TATDN3 TAX1BP1 TCAF1 TCAIM TCF20 TCF25 TCF7L2 TCP11L1 TDG TDP2 TDRP TENT4A TENT4B TEP1 TES TET2 TEX14 TFB1M TFCP2 TFEB TFG TGDS TGOLN2 THAP5 THAP6 THUMPD3 TIAM2 TIMM9 TIMMDC1 TJP1 TLE4 TM2D2 TM2D3 TM7SF3 TM9SF3 TMEM106B TMEM135 TMEM167A TMEM225B TMEM245 TMEM41B TMEM62 TMEM63C TMEM68 TMEM69 TMEM70 TMX3 TNFRSF19 TNFSF13B TNFSF4 TNKS TNRC6A TNS1 TOB1 TOM1 TOM1L1 TOM1L2 TRAPPC6B TRAPPC8 TRAPPC9 TRIB1 TRIM13 TRIM24 TRIM33 TRIM37 TRMT10B TRMT11 TRMT9B TRPM6 TSEN2 TSHZ1 TSLIG1 TSPAN13 TSPAN9 TSPEAR TTC1 TTC17 TTC21A TTC21B TTC39C TTC8 TTLL7 TUBGCP5 TUSC3 TXNDC17 TXNRD3 TYW5 UAP1 UBE2D4 UBE2R2 UBE3C UBE4A UBL3 UBR2 UBR3 UBXN2A UBXN7 UCHL5 UGCG UNC13A UNC50 URI1 USP20 USP3 USP33 USP4 USP48 USP7 USP8 USPL1 VAC14 VAPA VEGFA VGLL4 VPS33A VPS35L VPS53 VTI1A VWA5A VWC2L VWDE WARS1 WBP4 WDR33 WDR59 WDR6 WDR7 WDR75 WHAMM WIPF2 WWOX WWP1 XDH XPA XPOT XPR1 XRCC6 XRRA1 YIPF4 YPEL2 YPEL5 YTHDF2 YWHAB YY1 ZBED4 ZBTB10 ZBTB38 ZC3H15 ZC3HAV1 ZCWPW2 ZDHHC13 ZDHHC20 ZFAND1 ZFAND4 ZFAND6 ZFYVE27 ZHX2 ZKSCAN8 ZMIZ1 ZNF100 ZNF12 ZNF135 ZNF138 ZNF195 ZNF224 ZNF251 ZNF266 ZNF273 ZNF274 ZNF277 ZNF326 ZNF331 ZNF334 ZNF37A ZNF410 ZNF429 ZNF438 ZNF439 ZNF44 ZNF461 ZNF483 ZNF484 ZNF493 ZNF507 ZNF510 ZNF514 ZNF518A ZNF540 ZNF565 ZNF621 ZNF680 ZNF736 ZNF800 ZNF821 ZNF841 ZNF844 ZNF891 ZNF91 ZNRF1 ZRANB1 ZSWIM8

Column: 42003_2024_6833_MOESM4_ESM.xlsx-SNP_overlapped_genes-symbol
Genes (1171): A1CF AAMDC ABCC8 ABHD5 ABI1 ABITRAM ACADSB ACBD5 ACO1 ACTN4 ACTR2 ADAMTSL4 ADCYAP1 ADD1 ADGRA3 ADK AGAP3 AGBL3 AGGF1 AGO1 AIMP1 AK3 AK9 AKAP10 AKAP3 AKAP8L AKAP9 AKT2 ALDH18A1 ALPK3 AMACR AMD1 AMFR AMY2B ANAPC4 ANKFY1 ANKHD1-EIF4EBP3 ANKIB1 ANKRA2 ANKRD12 ANKRD13A ANKRD28 ANKRD37 ANKRD7 ANP32B ANXA2 ANXA6 AP3S2 AP4S1 APBB1 APBB2 APIP AQR ARHGAP18 ARHGAP35 ARHGEF33 ARHGEF7 ARID1A ARID5B ARL15 ARL6 ARL6IP6 ARMC1 ARNT ARPC1B ARPC2 ARPC5 ARSB ARSK ASCC2 ASTE1 ASXL2 ATF1 ATF3 ATF7 ATF7IP2 ATG16L1 ATG4C ATM ATOSA ATP1A1 ATP6V0A1 ATP6V0E1 ATXN3 AVIL AVL9 B3GALNT2 B3GLCT BAZ2A BCAR1 BCAS2 BCKDHA BCKDHB BCL2L11 BCR BDH2 BEND6 BET1 BHLHE40 BHLHE41 BIN3 BLMH BLTP3A BMAL1 BMP5 BMS1 BNIP2 BORCS5 BPTF BRAF BRWD1 C11orf65 C12orf60 C17orf67 C19orf47 C1GALT1 C1QTNF3 C1orf52 C2CD3 C3orf38 C6orf58 C6orf62 C6orf89 C8orf76 CABIN1 CACNA1D CACNA2D2 CACNB2 CACUL1 CADPS CALCOCO2 CAMK2B CAMKMT CAPZA2 CARMIL1 CARNMT1 CASD1 CATSPER3 CBR4 CBX3 CBX5 CCAR1 CCDC127 CCDC138 CCDC146 CCDC18 CCDC30 CCDC47 CCDC59 CCDC90B CCM2 CCNC CCNY CCT8 CD46 CD47 CD59 CD81 CDC5L CDH10 CDK19 CDK7 CDK8 CDKAL1 CDV3 CEBPZ CELF2 CENPP CEP192 CEP70 CEP85L CERKL CERT1 CFAP61 CHCHD6 CHCT1 CHD9 CHGA CHMP3 CHORDC1 CLASP1 CLCC1 CLCN3 CLCN6 CLTA CLTC CMTR1 CNTLN COA1 COA4 COBL COBLL1 COG6 COL27A1 COMMD10 COMMD6 COPA COPS5 COQ10B COX11 CPEB3 CPEB4 CRCP CREB5 CREBRF CREBZF CREM CRIPT CRY1 CSDE1 CSRNP1 CSRNP3 CSTF3 CTIF CTNNA2 CTNNA3 CTNNAL1 CUL1 CWC27 CWF19L1 CYB5B CYFIP1 CYP39A1 DAPK1 DBF4 DCAF1 DCAF13 DCAF16 DCAF5 DCDC2 DCP2 DCTN2 DCTN4 DCUN1D4 DDX10 DDX19B DDX42 DDX5 DENND1A DENND2A DEPDC4 DEPP1 DHDDS DHRS7 DHX35 DHX36 DHX40 DHX8 DIDO1 DIMT1 DISP1 DLC1 DLD DMXL2 DNAAF19 DNAJC11 DNAJC19 DNAJC24 DNAJC25 DNAJC27 DNAJC5 DNASE1 DNHD1 DNMT3A DOP1B DPH3 DPP8 DPY19L4 DROSHA DSP DSTYK DTD1 DTX3L DUSP11 DUT DYM DYNC1I1 DYNC1I2 DYNC2H1 EAF2 EBAG9 ECHDC1 EDARADD EEF1AKMT2 EEFSEC EFCAB5 EIF1B EIF2AK1 EIF2AK4 EIF2B3 EIF2S1 EIF3M EIF4ENIF1 EIF4H EIF5 ELOVL6 EMB EML1 EML4 EMSY ENTPD3 ENTPD7 EPB41L5 EPM2A ERCC1 ERGIC1 ERI3 ERLEC1 ERMARD ERO1B ERP29 ERP44 ESR1 ETAA1 ETFA ETS2 EXOC5 EXOSC6 EXOSC8 EXPH5 EXT2 EYS EZH1 FADS1 FAM114A2 FAM117B FAM13B FAM171B FAM20B FAM219A FAM227B FAM76A FAM76B FANCF FAR1 FARSB FASTKD1 FAT1 FBXO16 FBXO22 FBXO36 FBXW11 FCHO2 FEN1 FLCN FLVCR1 FLYWCH1 FMC1 FN3K FOS FOXK1 FOXM1 FOXN3 FRK FRS2 FRYL FSAF1 FTO FXYD2 G6PC2 GABARAPL1 GAD2 GADD45B GAL3ST3 GALK2 GALNT2 GANC GAPVD1 GART GBE1 GCC2 GCLM GFM1 GFPT1 GGNBP2 GHITM GIGYF1 GK5 GLB1 GLCCI1 GLG1 GLRA1 GLYCTK GMPS GNAI3 GNG4 GOLGA1 GOLGA3 GOLGA4 GOLGB1 GOLIM4 GOLPH3L GOLT1B GOSR2 GPAT3 GPATCH2L GPATCH8 GPC6 GPCPD1 GPR137B GPR180 GPR75-ASB3 GRIK2 GSKIP GSPT1 GSTZ1 GUCY1A1 GUCY1B1 HABP4 HACD3 HACL1 HADHA HAT1 HAUS1 HBP1 HBS1L HDAC5 HEATR1 HECTD1 HELB HEXA HIBADH HIBCH HIGD2B HIKESHI HINT1 HIP1 HMGCR HMGCS1 HMGN3 HMGXB4 HNRNPH3 HNRNPK HNRNPUL1 HPN HPS5 HSD17B12 HSD17B4 HSDL2 HSF2BP HSPA12A HSPA13 HSPA4 HSPH1 HTT IAPP IBTK ICE1 ID1 IFIT5 IFRD1 IFT172 IFT54 IFT81 IGSF11 IL20RA IL23A IMMT ING1 INPP1 INTS12 INTS14 INTS4 INTS8 IP6K2 IPO7 IPO8 IQCK IQCN IRAK1BP1 ISCA1 ITPR3 JAK2 JAKMIP2 JHY KANSL2 KCNB2 KCNK16 KCNK17 KCNMB2 KCTD13 KDM5A KHDC4 KHDRBS1 KIAA0319 KIAA0408 KIAA1586 KIF13A KIF27 KIFAP3 KIN KLC1 KLHDC2 KLHL1 KLHL27 KMT2E KRCC1 L3HYPDH LACC1 LAMC1 LANCL1 LANCL2 LARP1B LARS2 LDLR LHFPL4 LIMCH1 LIMD1 LIMS1 LMO2 LNPEP LNPK LNX2 LONP2 LONRF1 LRBA LRPPRC LRRC42 LSAMP LSM8 LTAP1 LUC7L3 LYSMD2 LYSMD3 MAD1L1 MAGI3 MAP1A MAP1B MAP2 MAP2K5 MAP3K4 MAP3K5 MAP4 MAPK10 MAPKAP1 MAPKAPK2 MARK2 MARK3 MAST1 MAST2 MAU2 MBNL1 MBP MBTPS1 MCCC1 MCM9 MCRS1 MCU MDH2 MDM2 MED15 MED26 MED28 MEST METTL15 MFSD8 MGMT MGST2 MGST3 MIA2 MICU1 MIER3 MIPEP MISFA MKNK2 MKRN2 MLH1 MLLT6 MMS19 MOB1A MON2 MPP2 MRE11 MRNIP MRPL18 MRPL48 MRPL50 MRPS21 MRRF MRS2 MRTFA MRTFB MSRA MT2A MTDH MTERF2 MTF2 MTIF3 MTMR2 MTMR6 MTOR MTREX MXD1 MYCBP2 MYO1B MYOM1 MYT1L NAALADL2 NADK2 NAPA NAPG NAV2 NAXD NCEH1 NCKAP5 NCOA3 NCOA6 NDFIP1 NDUFA5 NDUFB1 NDUFS4 NEDD1 NEDD9 NEK9 NEMF NF2 NFASC NFIA NFKBIZ NHLRC3 NIBAN2 NIM1K NIPSNAP2 NKIRAS2 NLGN1 NME7 NMT1 NPLOC4 NR1D1 NR1D2 NREP NRG1 NT5DC1 NTHL1 NTN1 NUB1 NUCKS1 NUDC NUDT15 NUDT21 NUDT5 NUDT9 NUFIP2 NUP42 NUP54 NUP88 NUSAP1 NXPE3 OAT OCIAD2 OCLN ODF2L OGDH OLA1 OPRD1 OR10V1 ORC4 OS9 OSBPL11 OSBPL8 OSGIN2 OSTF1 OTUD7B OXSR1 P2RX4 PABPN1 PACRGL PAPSS1 PAPSS2 PARL PARP11 PARVA PARVB PAX6 PBX1 PCDH12 PCID2 PCLO PCM1 PCMTD2 PCNX1 PCP4 PCYT1A PDCD4 PDE3A PDGFRA PDHX PDXK PDZD2 PELI1 PELI2 PEX2 PEX7 PFDN1 PGS1 PHF20 PHLDB2 PIAS4 PICALM PIERCE2 PIGBOS1 PIGF PIGK PIGP PIK3C3 PIK3CB PIK3R3 PIKFYVE PISD PKD2 PKIB PKIG PKP2 PLA2G4C PLCL2 PLEKHH2 PLSCR1 PMPCB PMS1 PNRC1 POC5 POLB POLR3B PON2 PPCDC PPIP5K2 PPP1R12B PPP1R9A PPP2R1B PPP2R2A PPP4R4 PPP6C PPWD1 PRDM4 PRIM2 PRIMPOL PRKAA1 PRKAR1A PRKCE PRMT2 PRMT3 PROX1 PRPF6 PRUNE2 PSAP PSMA6 PSMB7 PSMD6 PSME3IP1 PSPC1 PTCH1 PTCHD4 PTER PTGES3 PTGR2 PTPN4 PTPRN PTRH2 PTS PUM1 PUM2 PUS7 PXK PYROXD1 R3HCC1L R3HDM1 RAB10 RAB11FIP4 RAB12 RAB2B RAB31 RAB7A RAD18 RAD23B RAD51B RAD9B RAF1 RANBP17 RAPGEF5 RAPH1 RASA1 RASGRP1 RASSF5 RBM11 RBM25 RBM5 RBM7 RBPJ RCBTB1 RCOR3 REEP3 RFC1 RFPL2 RHOA RIF1 RIGI RINT1 RMDN1 RMND1 RNF10 RNF103 RNF13 RNF130 RNF146 RNF214 RNF216 RNF6 RNLS ROBO1 ROCK1 ROR1 RPL13A RPL17-C18orf32 RPL24 RPL27A RPL5 RPRD2 RPS16 RPS2 RPS27L RPS3A RPTOR RRM1 RSRC1 RTCB RTN3 RTN4RL1 RUFY3 S100PBP SAMD15 SAR1A SART3 SAT2 SCAI SCAP SCAPER SCFD2 SCG2 SCG3 SCGN SCN11A SCN3A SCOC SDC2 SEC14L1 SEC22A SEC24C SEC61A2 SEC63 SEH1L SELENOF SELENOK SENP1 SENP2 SERINC3 SERP1 SESN1 SESN2 SEZ6L2 SF3B3 SFT2D2 SGIP1 SGK3 SGPP2 SH3BGRL2 SH3GL2 SH3YL1 SHOC2 SHPRH SHROOM3 SIDT1 SIK2 SIN3A SIRAL2 SKIL SLC1A4 SLC22A15 SLC25A17 SLC25A26 SLC26A11 SLC29A1 SLC30A6 SLC31A1 SLC35A5 SLC35D4 SLC35F5 SLC35G2 SLC38A6 SLC38A9 SLC39A10 SLC39A6 SLC43A2 SLC4A10 SLC4A1AP SLC71A2 SLC7A2 SLC7A6 SLC7A8 SLC8A1 SLC8A3 SLC9A9 SLC9C1 SLIRP SLK SLMAP SLX4IP SMAP2 SMARCA2 SMARCA5 SMARCB1 SMARCE1 SMG5 SMOC1 SMYD3 SMYD4 SNAP91 SNCA SNRNP48 SNRPA1 SNTG1 SNX14 SNX4 SNX9 SOAT1 SOS1 SP100 SPART SPATA13 SPC25 SPEN SPTLC1 SPTY2D1 SREK1 SRP19 SRP9 SRRD SRSF2 SRSF7 SSX2IP ST18 ST6GAL1 ST6GALNAC5 ST7L STAM2 STIM1 STK24 STK33 STRADA STRADB STRN SUB1 SUCO SUDS3 SUFU SUGP2 SUMO1 SUPT20H SUPV3L1 SUSD4 SYNE1 SYT11 SYT9 TACC2 TAFA1 TANC1 TANC2 TANGO2 TAPBP TARDBP TATDN3 TAX1BP1 TCAF1 TCAIM TCF20 TCF25 TCF7L2 TCP11L1 TDG TDP2 TDRP TENT4A TENT4B TEP1 TES TET2 TEX14 TFB1M TFCP2 TFEB TFG TGDS TGOLN2 THAP5 THAP6 THUMPD3 TIAM2 TIMM9 TIMMDC1 TJP1 TLE4 TM2D2 TM2D3 TM7SF3 TM9SF3 TMEM106B TMEM135 TMEM167A TMEM225B TMEM245 TMEM41B TMEM62 TMEM63C TMEM68 TMEM69 TMEM70 TMX3 TNFRSF19 TNFSF13B TNFSF4 TNKS TNRC6A TNS1 TOB1 TOM1 TOM1L1 TOM1L2 TRAPPC6B TRAPPC8 TRAPPC9 TRIB1 TRIM13 TRIM24 TRIM33 TRIM37 TRMT10B TRMT11 TRMT9B TRPM6 TSEN2 TSHZ1 TSLIG1 TSPAN13 TSPAN9 TSPEAR TTC1 TTC17 TTC21A TTC21B TTC39C TTC8 TTLL7 TUBGCP5 TUSC3 TXNDC17 TXNRD3 TYW5 UAP1 UBE2D4 UBE2R2 UBE3C UBE4A UBL3 UBR2 UBR3 UBXN2A UBXN7 UCHL5 UGCG UNC13A UNC50 URI1 USP20 USP3 USP33 USP4 USP48 USP7 USP8 USPL1 VAC14 VAPA VEGFA VGLL4 VPS33A VPS35L VPS53 VTI1A VWA5A VWC2L VWDE WARS1 WBP4 WDR33 WDR59 WDR6 WDR7 WDR75 WHAMM WIPF2 WWOX WWP1 XDH XPA XPOT XPR1 XRCC6 XRRA1 YIPF4 YPEL2 YPEL5 YTHDF2 YWHAB YY1 ZBED4 ZBTB10 ZBTB38 ZC3H15 ZC3HAV1 ZCWPW2 ZDHHC13 ZDHHC20 ZFAND1 ZFAND4 ZFAND6 ZFYVE27 ZHX2 ZKSCAN8 ZMIZ1 ZNF100 ZNF12 ZNF135 ZNF138 ZNF195 ZNF224 ZNF251 ZNF266 ZNF273 ZNF274 ZNF277 ZNF326 ZNF331 ZNF334 ZNF37A ZNF410 ZNF429 ZNF438 ZNF439 ZNF44 ZNF461 ZNF483 ZNF484 ZNF493 ZNF507 ZNF510 ZNF514 ZNF518A ZNF540 ZNF565 ZNF621 ZNF660-ZNF197 ZNF680 ZNF736 ZNF800 ZNF821 ZNF841 ZNF844 ZNF891 ZNF91 ZNRF1 ZRANB1 ZSWIM8
